Paper: PMC7281143
Gene lists read by software from the paper's tables and supplementary files (Rummagene). Names were converted to human gene symbols, whatever the organism studied; row order is not kept.

Column: cancers-12-01238.nxml--Protein_HGNC
Caption: RNA or Y RNA-derived fragments; the current knowledge about these interactions is summarized in **Table 1**  Y RNA binding proteins. Data inside parentheses indicate unconfirmed data or minor effects. Protein names (column 1) are those approved by the HUGO (Human Genome Organization) Gene Nomenclature Committee (HGNC). Proteins are listed in alphabetical order according to data in column 1. References (refs) indicate the works that illustrate the protein binding to Y RNA (i.e., not the protein function). Y RNA between parentheses indicate weak or unconfirmed data; 1-3-4-5 is for hY1-hY3-hY4-hY5, respectivelyAGO1APOBEC3FAPOBEC3GCALRCPSF1CPSF2CPSF4DIS3DIS3LEXOSC10ELAVL1ELAVL4FIP1L1HNRNPKIFIT5MATR3MOV10NCLPARNPTBP1PUF60RNASELRO60RPL5SSBSYMPKTENT4BTOE1YBX1YBX3ZBP1
Genes (31): AGO1, APOBEC3F, APOBEC3G, CALR, CPSF1, CPSF2, CPSF4, DIS3, DIS3L, ELAVL1, ELAVL4, EXOSC10, FIP1L1, HNRNPK, IFIT5, MATR3, MOV10, NUCLEOLIN, PARN, PTBP1, PUF60, RNASEL, RO60, RPL5, SSB, SYMPK, TENT4B, TOE1, YBX1, YBX3, ZBP1
